Paper: PMC4924813
Gene lists read by software from the paper's tables and supplementary files (Rummagene). Names were converted to human gene symbols, whatever the organism studied; row order is not kept.

Column: pone.0158036.s010.xlsx-S9_Table-Unnamed_1; pone.0158036.s009.xlsx-S8_Table-Unnamed_1
Caption: dependent manner to one or more of the eight CYFIP1short eQTL variants we identified (**S9 Table**)  Prioritization of candidate transcription factors correlated with CYFIP1short.(XLSX)  Click here for additional data file
Genes (28): FOXL1, CEBPA, PLAG1, FOXP2, FOXC1, BATF, USF1, TFAP2C, MEF2A, FOXH1, TP63, GATA2, MEF2C, STAT1, TFAP2A, E2F4, RFX5, GATA1, CDX2, FOXI1, FOXF2, INSM1, NHLH1, RUNX2, SREBF2, MYC, STAT2, IRF2
